Paper: PMC5642606
Source: Rummagene, which extracts columns of genes from supplementary tables. Genes are given as human symbols even where the study used another organism, and not in the table's order.

Column: oncotarget-08-70899.nxml--Symbol
Caption: on the least absolute shrinkage and selection operator (LASSO) was applied to relate the **2**  List of gens in the GLO10 scorePDPNWWTR1FZD7AEBP1FAM46AIGFBP2EMP3CD44ABCA1MTHFD2
Genes (10): ABCA1 AEBP1 CD44 EMP3 FZD7 IGFBP2 MTHFD2 PDPN TENT5A WWTR1
